Gene lists read by software from the paper's tables and supplementary files (Rummagene). Names were converted to human gene symbols, whatever the organism studied; row order is not kept.

Genes (23): AFM ARPC2 ARPC4 CAP1 CDC42 CEP112 CFI COL5A1 CORO1A EZR H1-3 HBA1 HSPA5 KNG1 LCN2 LCP1 PEBP1 PON1 RPN1 SCN2A SERPIND1 THBS1 TUFM
Column: v319.xml-Table_1-Unnamed_1

Paper: PMC10923037
